Paper: PMC5784788
Gene lists read by software from the paper's tables and supplementary files (Rummagene). Names were converted to human gene symbols, whatever the organism studied; row order is not kept.

Column: omi.2017.0181.nxml-Table-Gene_rs_No
Genes (5): SLC12A3, GRIN2A, ERCC6L2, SV2C, BST1
